Paper: PMC12090474
Gene lists read by software from the paper's tables and supplementary files (Rummagene). Names were converted to human gene symbols, whatever the organism studied; row order is not kept.

Column: 12967_2025_6540_MOESM1_ESM.docx-0-Primers_target
Genes (8): TWIST1, CDH1, CTNNB1, SNAI2, SNAI1, YAP1, MMP9, CD274
